Paper: PMC7237863 (part 1 of 2)
Source: Rummagene, which extracts columns of genes from supplementary tables. Genes are given as human symbols even where the study used another organism, and not in the table's order.

Column: mmc1.xlsx-Table_S1_data-Gene_names
Caption: stretch for 30 and 360 min and identified 1,461 differentially regulated phosphosites (Figure 1I; **Table S1**)  Table S1. Differential Distance-Based Cluster Analysis of Phosphosites from EPCs Subjected to Stretch, Related to Figure 1Differential distance-based cluster analysis of phosphosites from EPCs subjected to either 0% or 40% uniaxial stretch for 30 and 360 min
Genes (820): AAK1 ABCF1 ABI1 ABLIM1 ABLIM3 ACD ACIN1 ACSS2 ACTL6A ACTR8 AFAP1 AFAP1L2 AFDN AFF4 AGFG1 AHCTF1 AHNAK AHNAK2 AJUBA AKAP10 AKAP12 AKAP13 ALKBH5 AMOTL1 ANKHD1 ANKRD13D ANKZF1 ANLN AP3D1 APBB2 ARAP1 ARFGAP1 ARHGAP23 ARHGAP29 ARHGAP32 ARHGEF10 ARHGEF11 ARHGEF12 ARHGEF17 ARHGEF2 ARHGEF40 ARHGEF5 ARHGEF7 ARID1A ASAP2 ASPSCR1 ATAD2 ATP2B1 ATRIP ATXN2 ATXN2L BACH1 BAG3 BAG5 BAP1 BAZ1A BAZ1B BAZ2A BCAR1 BCAR3 BCL2L12 BCLAF1 BCLAF3 BCR BDKRB2 BICD2 BIN1 BMS1 BOD1L1 BRAF BRD2 BRD4 BRD8 BRF1 BTF3 BUD13 C12orf43 C19orf33 C1orf116 C1orf35 C22orf42 C2CD2 C2CD4C C5orf24 C6orf132 CAAP1 CACTIN CALD1 CALU CAMSAP1 CAMSAP2 CAMSAP3 CAP1 CAPZA1 CASK CASKIN2 CAST CAV1 CAV2 CAVIN1 CAVIN2 CAVIN3 CBARP CBFB CBLC CCDC137 CCDC14 CCDC61 CCDC86 CCDC9 CCDC93 CCDC97 CCNH CCNK CCNYL1 CDC20 CDC23 CDC25B CDC42BPB CDC42EP1 CDC42EP4 CDCA3 CDCA7 CDCA8 CDK12 CDK13 CDK16 CDK17 CDK18 CDKN1A CDYL CENPA CENPF CEP152 CEP170 CEP170B CEP55 CERT1 CFL1 CHAF1B CHAMP1 CHD1 CHD8 CHTF18 CHTOP CIRSR CLASP2 CLASRP CLIP4 CLNS1A CLSPN CNOT12 COL17A1 CRYBG2 CSNK1D CSNK1E CSTF2 CTNNB1 CTNND1 CTPS1 CTTN CTTNBP2NL CUL4B CYBRD1 DBN1 DBNL DDAH2 DDX21 DDX51 DDX54 DDX55 DENND4C DENR DHX16 DHX57 DIAPH1 DIAPH3 DIDO1 DIS3L2 DKC1 DLG5 DLGAP4 DMXL2 DNAJB6 DNM1L DNMT1 DNPH1 DNTTIP1 DNTTIP2 DOCK1 DOCK5 DOCK7 DPF2 DPYSL2 DPYSL3 DSN1 DSP DST DTD1 DTNB DTX3L DYNC1I2 DYNC1LI1 DYNC1LI2 EEF1G EFHD2 EHMT2 EI24 EIF2A EIF2AK2 EIF2B4 EIF3A EIF3B EIF3J EIF4B EIF4EBP1 EIF4ENIF1 EIF4G1 EIF4G2 EIF5B EML3 ENAH EPB41L2 EPHA2 EPS15L1 EPS8L2 ERBIN ERCC6 ERCC6L ERF ESF1 ESYT1 ETHE1 ETS1 ETV3 EXPH5 FAM110C FAM111A FAM53C FARP1 FAT2 FBXO28 FCHO2 FGD6 FILIP1L FIP1L1 FLNA FLNB FN1 FNBP1 FNBP1L FNBP4 FNTA FOSL1 FOXK1 FOXK2 FOXO3 FZR1 GIGYF1 GIT1 GMPS GNG12 GPATCH2 GPATCH8 GPSM2 GRAMD1A GTF2I GTSE1 H1-2 H1-5 HARS2 HAUS6 HCFC1 HDAC1 HDAC2 HDAC7 HDGFL2 HDLBP HIRIP3 HIVEP2 HJURP HMGA1 HMGA2 HMGCS1 HMGN1 HMGXB4 HNRNPA1 HNRNPA2B1 HNRNPA3 HNRNPL HNRNPU HSD17B4 HSPA8 HSPH1 IFI16 IFIT3 IFT54 IGF2R IL1A IL1RAP INCENP INF2 IQSEC1 IRF2BP1 IRF2BP2 IRF2BPL IRF6 IRS1 IRS2 ITGA5 ITGB4 ITPRID2 JPH1 JPT1 JUN JUP KANK1 KATNIP KCMF1 KCTD12 KCTD15 KCTD3 KDM2A KHDRBS1 KIAA1671 KIF1C KIF20B KIF26B KLC1 KLC2 KLC3 KLC4 KMT2A KMT2D KNOP1 KPNA2 KPNA4 KPNA5 KPNA6 KRI1 KRT14 KRT15 KRT16 KRT17 KRT18 KRT19 KRT5 KRT6A KRT6B KRT75 KRT8 LAD1 LAMC2 LARP1 LARP4 LARP6 LARP7 LASP1 LATS2 LIMA1 LIMK2 LMNA LMNB1 LMNB2 LMO7 LRCH3 LRIG3 LRP4 LRWD1 LSR LUC7L LUZP1 LZTS2 MACF1 MAGED2 MAGI1 MAGI3 MAP1B MAP2 MAP2K2 MAP2K7 MAP3K2 MAP3K20 MAP4 MAP4K2 MAP4K4 MAP4K5 MAP7D1 MARCKS MAST2 MATR3 MAVS MCM2 MCM4 MCMBP MDC1 MEAK7 MECP2 MED1 MEF2D MEPCE MEX3C MFAP1 MICAL1 MICAL3 MICALL1 MICALL2 MIDEAS MINK1 MIS18BP1 MISP MKI67 MORC2 MPLKIP MPZL2 MRE11 MRPS16 MRTFB MSH6 MTCL1 MTMR10 MTMR3 MTOR MYBBP1A MYC MYEF2 MYH9 MYO9B NAGK NAP1L4 NAPRT NASP NAV1 NBEAL2 NBN NCAPH NCBP1 NCBP3 NCCRP1 NCOA3 NCOR1 NCOR2 NDE1 NDRG1 NDUFV3 NEDD1 NEDD4 NEK4 NEK9 NELFA NELFE NFATC4 NFIB NFIC NHS NHSL3 NOC2L NOL8 NOLC1 NONO NOP14 NOP56 NOP58 NPM1 NRF1 NSD3 NUCKS1 NUCLEOLIN NUFIP2 NUMB NUP153 NUP214 NUP35 NUP98 OBI1 OFD1 OGFR OPTN ORC2 OSBPL10 OTUD4 OXSR1 PAFAH1B2 PAICS PAK1 PAK2 PAK4 PALLD PARD3 PARD6G PARG PARP12 PARP4 PATL1 PBK PBRM1 PCBP1 PCDH7 PCF11 PCGF6 PCYT1A PDCL PDLIM1 PDLIM2 PDLIM5 PDS5B PDXDC1 PEX19 PHACTR2 PHACTR4 PHAX PHF6 PHIP PHLDB1 PHLDB2 PHRF1 PI4KB PIMREG PJA2 PKM PKP2 PKP3 PLA2G4A PLCH2 PLEC PLEKHA5 PLEKHA6 PLEKHG3 PLEKHG5 PLEKHO2 PML PNISR POF1B POLA1 POLD3 POLR1F POLR2A POM121C PPA2 PPFIA1 PPFIA3 PPFIBP1 PPHLN1 PPIG PPP1R12A PPP1R13L PPP1R14A PPP1R14B PPP1R18 PPP2R5D PPP6R2 PRAG1 PRC1 PRDM2 PRKAR2A PRKCD PRP4K PRPF6 PRR5 PRR9 PRRC2A PRRC2C PSEN1 PSIP1 PSMF1 PTDSS1 PTPN1 PTPN12 PTPN13 PTPN14 PTPRK PUM1 PUM2 PXN RAB11FIP1 RAB11FIP5 RABEP1 RABGGTB RABL6 RACGAP1 RAD18 RALGAPA2 RALY RANBP1 RANBP2 RANGAP1 RAPH1 RAVER1 RBL1 RBM12B RBM15 RBM15B RBM25 RBMX RCHY1 REEP3 REEP4 RETREG3 RFC1 RFTN1 RIC8A RIF1 RIN1 RIOK2 RNASEH1 RNF113A RNF169 RNF20 RO60 RPL12 RPL14 RPL18A RPL30 RPLP1 RPLP2 RPRD1B RPS29 RPS6 RPS6KA4 RRAD RRBP1 RREB1 RRP15 RRP1B RRP8 RSL1D1 RTKN RTN3 RTN4 RUNX1 SACK1B SACK1G SACK1H SAFB SAMD4B SAP130 SAV1 SCAF1 SCAF11 SCEL SCRIB SDK2 SEC16A SERINC1 SETDB1 SF3B1 SFPQ SGTB SH2D5 SH3PXD2A SH3PXD2B SHANK2 SHROOM2 SHTN1 SIPA1 SIPA1L1 SKP1 SLAIN2 SLBP SLC16A1 SLC1A5 SLC20A2 SLC2A1 SLC35F6 SLC4A1AP SLC4A7 SLC8A1 SLC9A1 SLMAP SMAD2 SMARCA4 SMARCAD1 SMARCC1 SMARCC2 SMC3 SMC4 SMTN SNRPD2 SNX3 SON SP100 SP110 SPAG9 SPEG SPEN SPTBN1 SQSTM1 SRGAP1 SRGAP3 SRPK2 SRRM1 SRRM2 SRRT SRSF1 SRSF10 SRSF7 SRSF9 SSRP1 STARD10 STIM1 STK10 STK11IP STMN1 STT3B STX17 SUPT5H SVIL SYNPO SYNRG SYTL1 TAB2 TACC2 TACC3 TAF15 TANC1 TAS2R45 TBC1D10B TBC1D15 TBC1D25 TBC1D2B TBC1D4 TCF20 TCF3 TCOF1 TEP1 TEX2 TFAP4 TFIP11 TGFBR2 TGM1 THRAP3 TJP1 TJP2 TK1 TLE3 TLN1 TMEM131 TMEM201 TMPO TMX1 TMX2 TNFRSF21 TNIP1 TNK1 TNRC6A TNRC6B TNS3 TNS4 TOP1 TOP2A TOP2B TOR1AIP1 TOR4A TOX4 TP53BP1 TP63 TPX2 TRA2A TRA2B TRIM28 TRIM7 TRIO TRIP10 TRIP12 TRPM7 TSSC4 TTK UBAP2L UBXN1 UCK1 UFD1 UIMC1 ULK1 URI1 USP1 USP42 UTP18 VAMP4 VGLL4 VIM WAPL WDHD1 WDR20 WDR33 WDR4 WDR44 WDR46 WDR70 WDR75 WNK1 XRCC1 XRN2 YAP1 YTHDC1 ZBTB21 ZBTB48 ZBTB7A ZC2HC1A ZC3H12C ZC3H13 ZC3H4 ZC3HAV1 ZC3HC1 ZDHHC5 ZFP36L2 ZFYVE21 ZHX3 ZMYM4 ZMYND8 ZNF106 ZNF185 ZNF316 ZNF317 ZNF318 ZNF609 ZNF644 ZNF800 ZNRF2 ZYX ZZZ3

Column: mmc3.xlsx-Table_S3_40_30_vs_0-ensembl_gene_id
Caption: stretch (padj < 0.05), whereas 2,151 genes were altered after 360 min (Figure S2C; **Table S3**)  Table S3. Differential Gene Expression Analyses of Cells Exposed to Stretch, Related to Figure 2Differential gene expression analyses of cells exposed to either 0% or 40% uniaxial stretch for 30 or 360 min
Genes (453): ABL2 ABLIM1 ACAD11 ACP7 ACSL4 ADAMTS1 ADRB2 AHCTF1 AKAP12 AKR1C1 ALDH1A3 AMD1 AMIGO2 ANLN ANO1 ANTXR2 ANXA3 AQP3 AREG ARG1 ARHGAP21 ARHGAP23 ARHGAP25 ARHGAP29 ARHGEF37 ARLN ARRDC3 ARRDC4 ASCL2 ASS1 ATP12A ATP2C2 B3GNT2 BBOX1 BCAR1 BCAR3 BCLAF1 BRCA2 BTG2 BTN3A3 C1R C2CD2 C3orf18 C4orf46 CA12 CA2 CAB39 CALML3 CAMK2N1 CCDC146 CCDC59 CCDC71L CCDC93 CCN1 CCN2 CCNK CD274 CDC42BPG CDC42EP3 CDCA4 CDH11 CDHR1 CDK17 CDSN CEBPA CELSR2 CEP170 CEP57L1 CFB CHST11 CLCA2 CLSTN2 CNFN CNOT12 COL22A1 COL27A1 COL5A1 COL6A1 COXFA4L2 CPAP CRABP2 CRCT1 CRIP2 CRYBG2 CSRNP1 CTDSP2 CTNNAL1 CTSD CXADR CXCL14 CYGB CYP26B1 CYREN DCBLD2 DDIT4 DENND5A DHRS9 DIS3L DKK1 DLX3 DMXL2 DNAJB2 DNAJC10 DOK4 DQX1 DSC3 DSG1 DUSP1 DUSP4 EDN1 EFNA3 EGLN3 EGR1 EIF2AK3 ELL2 ENDOU EP300 EPHA2 EPHB3 EREG ERO1B ESRP2 ETV5 EVPL EXPH5 F3 FAM110C FAM43A FASN FAT2 FBN1 FBN2 FERMT2 FGFR3 FJX1 FLG FLRT2 FLRT3 FOS FOSL2 FOXD1 FOXN1 FRY FRYL FST FSTL3 FXYD3 G0S2 GADD45A GBP6 GGT7 GJB2 GJB6 GNAO1 GNE GPAT3 GPNMB GPR15LG GRAMD2B GRHL3 GSDMA GZF1 H1-4 H2AC25 H4C9 HAS2 HAUS5 HDAC5 HK2 HLA-B HMOX1 HOPX HR HSPB1 HSPE1-MOB4 HSPG2 IER3 IFI27 IFI6 IFNK IGFBP3 IGFBP7 IGSF3 IGSF9 IKBIP IL1A IL6R IMPA2 INAVA INHBA INTS6L IRF2BPL ISG15 ITFG2 ITGA2 ITGB6 IVNS1ABP JUNB JUP KCNJ15 KCTD11 KDM5A KDM6A KIAA0040 KIAA0513 KLF6 KLK5 KLK6 KLK7 KRT15 KRT16 KRT23 KRT37 KRT6A KRT6C KRT75 KRT8 KSR1 L3MBTL3 LAMA2 LAMA3 LAMA5 LAMB3 LAMP3 LCE3A LCE3D LCE3E LCN2 LGALS1 LGALS7 LGALS7B LOC107983987 LPAR6 LRATD2 LRCH3 LRP1 LRRC8C LSP1 LTBP2 LY6D LYPD3 LYPD5 LYPLA1 MACC1 MAF MAP1B MAP4K2 MARCHF7 MB21D2 MBOAT2 MCM3AP MEF2C MFAP5 MFSD2A MIDEAS MKNK2 MMP1 MMP10 MMP3 MN1 MORC3 MPZL3 MRC2 MSANTD3 MT1E MT1G MT1X MT2A MTHFD2 MTHFR MTSS1 MYC NAB2 NAT1 NCCRP1 NCEH1 NCOR2 NDRG1 NECTIN1 NECTIN4 NEDD4L NEDD9 NFAT5 NFKBIZ NOS1 NOTCH3 NQO1 NRG1 NRP1 NSG1 NT5C NT5DC3 NT5E NXPH4 OASL OLFML2A OVOL1 PAQR4 PARD6G PCNX4 PCSK5 PCSK7 PDP2 PHLDA1 PHYHIP PI3 PIK3C3 PITPNM3 PKP1 PLA2G2F PLA2G4D PLK2 PLS1 PLXNA3 PLXNB2 PMAIP1 PMEPA1 PNLIPRP3 POGLUT2 POGZ POLE PPP1R15A PPP1R2 PRDM1 PROSER1 PRR9 PRSS22 PSORS1C1 PTAR1 PTGER4 PTGS2 PTHLH PVR R3HCC1L RAB3B RAB3D RAB7B RAB8B RAPGEFL1 RAPH1 RARG RBMS1 RESF1 RETREG3 RFLNB RFX1 RGMB RGS12 RGS2 RHOB RND3 RNF222 RPS6KA2 RTTN RXRA S1PR1 SACK1C SACS SCD SEC23IP SEMA4B SEMA4C SEMA7A SERPINB2 SERPINE1 SGK1 SGMS2 SGTB SIAH2 SKP2 SLC16A2 SLC19A2 SLC22A23 SLC2A1 SLC6A11 SLC6A14 SMG5 SMIM14 SMPD3 SMTN SMURF2 SPATS2 SPHK1 SPON2 SPRR2A SPRR2G SPRR3 SPRY2 SPSB1 SREBF1 SRGAP2B SSR3 ST3GAL5 STK17A STK38L STRIP2 STX2 SULF2 SULT2B1 SUN2 SYK SYNJ1 SYPL1 SYT7 TARDBP TFPI2 TFRC TGFA TGFBI TGIF1 TGM3 THBS1 TIPARP TMEM135 TMEM200A TMEM63C TMEM79 TNC TNFAIP3 TNFSF9 TNPO2 TP53 TPST1 TRA2B TREX2 TRIM29 TSC22D2 TUBB3 TXNIP TXNRD1 TYMP U2AF1 UAP1 UGCG UPF1 USP12 VEGFC WDR81 WFDC5 WNT10A WNT4 XDH XPC XYLT1 ZBTB1 ZBTB7B ZC3HAV1 ZFP1 ZMAT3 ZNF395 ZNF503 ZNF750 ZNF827

Column: mmc3.xlsx-Table_S3_40_30_vs_0-gene_name
Genes (460): ABL2 ABLIM1 ACAD11 ACP7 ACSL4 ADAMTS1 ADRB2 AHCTF1 AKAP12 AKR1C1 ALDH1A3 AMD1 AMIGO2 ANLN ANO1 ANTXR2 ANXA3 AQP3 AREG ARG1 ARHGAP21 ARHGAP23 ARHGAP25 ARHGAP29 ARHGEF37 ARLN ARRDC3 ARRDC4 ASCL2 ASS1 ATP12A ATP2C2 B3GNT2 BBOX1 BCAR1 BCAR3 BCLAF1 BRCA2 BTG2 BTN3A3 C1R C2CD2 C3orf18 C4orf46 CA12 CA2 CAB39 CALML3 CAMK2N1 CCDC146 CCDC59 CCDC71L CCDC93 CCN1 CCN2 CCNK CD274 CDC42BPG CDC42EP3 CDCA4 CDH11 CDHR1 CDK17 CDSN CEBPA CELSR2 CEP170 CEP57L1 CFB CHST11 CLCA2 CLSTN2 CNFN CNOT12 COL22A1 COL27A1 COL5A1 COL6A1 COXFA4L2 CPAP CRABP2 CRCT1 CRIP2 CRYBG2 CSRNP1 CTDSP2 CTNNAL1 CTSD CXADR CXCL14 CYGB CYP26B1 CYREN DCBLD2 DDIT4 DENND5A DHRS9 DIS3L DKK1 DLX3 DMXL2 DNAJB2 DNAJC10 DOK4 DQX1 DSC3 DSG1 DUSP1 DUSP4 EDN1 EFNA3 EGLN3 EGR1 EIF2AK3 ELL2 ENDOU EP300 EPHA2 EPHB3 EREG ERO1B ESRP2 ETV5 EVPL EXPH5 F3 FAM110C FAM43A FASN FAT2 FBN1 FBN2 FERMT2 FGFR3 FJX1 FLG FLRT2 FLRT3 FOS FOSL2 FOXD1 FOXN1 FRY FRYL FST FSTL3 FXYD3 G0S2 GADD45A GBP6 GGT7 GJB2 GJB6 GNAO1 GNE GPAT3 GPNMB GPR15LG GRAMD2B GRHL3 GSDMA GZF1 H1-4 H2AC25 H4C9 HAS2 HAUS5 HDAC5 HK2 HLA-B HMOX1 HOPX HR HSPB1 HSPE1-MOB4 HSPG2 IER3 IFI27 IFI6 IFNK IGFBP3 IGFBP7 IGSF3 IGSF9 IKBIP IL1A IL6R IMPA2 INAVA INHBA INTS6L IRF2BPL ISG15 ITFG2 ITGA2 ITGB6 IVNS1ABP JUNB JUP KCNJ15 KCTD11 KDM5A KDM6A KIAA0040 KIAA0513 KLF6 KLK5 KLK6 KLK7 KRT15 KRT16 KRT23 KRT37 KRT6A KRT6C KRT75 KRT8 KSR1 L3MBTL3 LAMA2 LAMA3 LAMA5 LAMB3 LAMP3 LCE3A LCE3D LCE3E LCN2 LGALS1 LGALS7 LGALS7B LOC107983987 LPAR6 LRATD2 LRCH3 LRP1 LRRC8C LSP1 LTBP2 LY6D LYPD3 LYPD5 LYPLA1 MACC1 MAF MAP1B MAP4K2 MARCHF7 MB21D2 MBOAT2 MCM3AP MEF2C MFAP5 MFSD2A MIDEAS MKNK2 MMP1 MMP10 MMP3 MN1 MORC3 MPZL3 MRC2 MSANTD3 MT-ATP6 MT-CO1 MT-CO2 MT-ND1 MT-ND2 MT-ND4 MT-ND5 MT1E MT1G MT1X MT2A MTHFD2 MTHFR MTSS1 MYC NAB2 NAT1 NCCRP1 NCEH1 NCOR2 NDRG1 NECTIN1 NECTIN4 NEDD4L NEDD9 NFAT5 NFKBIZ NOS1 NOTCH3 NQO1 NRG1 NRP1 NSG1 NT5C NT5DC3 NT5E NXPH4 OASL OLFML2A OVOL1 PAQR4 PARD6G PCNX4 PCSK5 PCSK7 PDP2 PHLDA1 PHYHIP PI3 PIK3C3 PITPNM3 PKP1 PLA2G2F PLA2G4D PLK2 PLS1 PLXNA3 PLXNB2 PMAIP1 PMEPA1 PNLIPRP3 POGLUT2 POGZ POLE PPP1R15A PPP1R2 PRDM1 PROSER1 PRR9 PRSS22 PSORS1C1 PTAR1 PTGER4 PTGS2 PTHLH PVR R3HCC1L RAB3B RAB3D RAB7B RAB8B RAPGEFL1 RAPH1 RARG RBMS1 RESF1 RETREG3 RFLNB RFX1 RGMB RGS12 RGS2 RHOB RND3 RNF222 RPS6KA2 RTTN RXRA S1PR1 SACK1C SACS SCD SEC23IP SEMA4B SEMA4C SEMA7A SERPINB2 SERPINE1 SGK1 SGMS2 SGTB SIAH2 SKP2 SLC16A2 SLC19A2 SLC22A23 SLC2A1 SLC6A11 SLC6A14 SMG5 SMIM14 SMPD3 SMTN SMURF2 SPATS2 SPHK1 SPON2 SPRR2A SPRR2G SPRR3 SPRY2 SPSB1 SREBF1 SRGAP2B SSR3 ST3GAL5 STK17A STK38L STRIP2 STX2 SULF2 SULT2B1 SUN2 SYK SYNJ1 SYPL1 SYT7 TARDBP TFPI2 TFRC TGFA TGFBI TGIF1 TGM3 THBS1 TIPARP TMEM135 TMEM200A TMEM63C TMEM79 TNC TNFAIP3 TNFSF9 TNPO2 TP53 TPST1 TRA2B TREX2 TRIM29 TSC22D2 TUBB3 TXNIP TXNRD1 TYMP U2AF1 UAP1 UGCG UPF1 USP12 VEGFC WDR81 WFDC5 WNT10A WNT4 XDH XPC XYLT1 ZBTB1 ZBTB7B ZC3HAV1 ZFP1 ZMAT3 ZNF395 ZNF503 ZNF750 ZNF827

Column: mmc3.xlsx-Table_S3_40_360_vs_0-ensembl_gene_id
Genes (2043): A2ML1 AASDH ABCA1 ABCA12 ABHD16A ABL2 ABLIM2 ACAD10 ACADS ACBD4 ACOT9 ACOX1 ACP1 ACSL4 ACSS2 ACTG1 ACVR1 ADAM19 ADAM8 ADAMTS1 ADAMTS15 ADAMTSL1 ADAT2 ADCK5 ADCY3 ADGRA3 ADM ADNP ADRB2 AFAP1L2 AFF1 AGGF1 AGO3 AHR AHRR AHSA1 AJAP1 AKAP10 AKAP12 AKAP8 AKAP8L AKIRIN1 AKR1A1 AKR1B10 AKR1C1 AKR1C2 AKT3 ALDH1A3 ALDH3B2 ALDH4A1 ALMS1 ALOX12B ALOX15B ALPK1 AMD1 AMIGO1 AMIGO2 AMMECR1L ANKLE2 ANKMY2 ANKRD13A ANKRD13D ANKRD22 ANKRD27 ANKRD35 ANKRD40 ANKRD46 ANKRD50 ANKRD65 ANKZF1 ANLN ANO1 ANO4 ANO6 ANPEP ANTXR2 ANXA3 ANXA6 AP3B1 AP3M2 APAF1 APOL2 APOL6 AQP3 ARAP1 ARAP2 AREG ARF6 ARFGAP2 ARFRP1 ARG2 ARGLU1 ARHGAP21 ARHGAP23 ARHGAP27 ARHGAP29 ARHGAP31 ARHGAP5 ARHGDIB ARHGEF10 ARHGEF10L ARHGEF19 ARHGEF3 ARHGEF37 ARHGEF39 ARHGEF4 ARID5A ARID5B ARK2N ARL10 ARL13B ARL4A ARL4C ARL5B ARL6IP6 ARLN ARMC8 ARRDC1 ARRDC3 ARSJ ASB13 ASCL2 ASNSD1 ASS1 ATAD2 ATAD5 ATF1 ATF3 ATF4 ATL2 ATL3 ATP10B ATP11C ATP2A2 ATP6V0A1 ATXN7 ATXN7L3B AVPI1 B3GALT9 B3GNT2 B3GNT5 B4GALT1 BAG1 BAG5 BAHCC1 BAIAP2 BAIAP2L1 BANF1 BASP1 BAZ1A BAZ2B BBC3 BBOX1 BBS2 BCAR1 BCAR3 BCAT1 BCDIN3D BCL11B BCL7B BCLAF1 BCORL1 BEND3 BET1L BFAR BHLHE40 BICD2 BIRC2 BLOC1S2 BLTP3B BMP2 BNC1 BNIP2 BOLA1 BPGM BPIFC BRD2 BRD8 BRIP1 BRMS1L BST2 BTBD3 BTBD7 BTG2 BTG3 BTN2A1 BTN3A3 C1GALT1 C1orf50 C2CD2 C2orf42 C3 C4orf46 C5orf34 C8orf58 CA2 CAB39 CACYBP CALD1 CALML3 CALU CAMK2N1 CAMSAP2 CAP1 CAPN1 CAPN7 CASP10 CASP8 CASZ1 CAV1 CBL CBX1 CBX2 CCBE1 CCDC14 CCDC50 CCDC59 CCDC8 CCDC80 CCDC85C CCDC88B CCDC88C CCN1 CCN2 CCNB1 CCND2 CCNF CCNJL CCNT1 CCNT2 CCP110 CD24 CD274 CD44 CD55 CD81 CD9 CDC23 CDC25A CDC25B CDC42EP2 CDC42EP3 CDC42SE2 CDC5L CDC6 CDCA4 CDCA7L CDH11 CDHR1 CDK13 CDK14 CDK17 CDK18 CDK2 CDK5R1 CDK8 CDKN1A CDKN1C CDR2 CDS1 CDV3 CELSR2 CEMIP CEMIP2 CENPA CENPN CENPO CENPU CENPV CEP104 CEP112 CEP135 CEP152 CEP170 CEP20 CEP89 CERK CERS2 CERS3 CERS6 CES2 CFAP251 CFAP92 CFB CFL2 CGN CHCHD3 CHD1 CHEK1 CHIC2 CHMP1B CHMP2B CHORDC1 CHRAC1 CHRNA5 CHST11 CHSY1 CIRBP CITED4 CIZ1 CLASP2 CLCA2 CLCN4 CLDN1 CLDN4 CLIC3 CLK2 CLMN CLN8 CLSPN CLSTN2 CMPK2 CNN3 CNOT11 CNOT12 CNOT7 CNTF CNTLN COA4 COL12A1 COL17A1 COL21A1 COL27A1 COL4A1 COL4A2 COL9A3 COMMD2 COQ10B CORO1C COTL1 COXFA4L2 CPAP CPSF7 CPT2 CRABP2 CROCC CRTC2 CSGALNACT2 CSKMT CSNK1E CSNK2A2 CSRNP1 CSRNP2 CSRP1 CSRP2 CSTA CSTB CTDSP1 CTDSPL2 CTNNAL1 CTNNBIP1 CTPS1 CTSD CTSZ CXADR CXCL1 CXCL10 CXCL14 CXCL2 CXCL3 CXCL8 CYB5D1 CYGB CYLD CYP26B1 CYRIB CYSRT1 CYTH1 DACT2 DAPK3 DAZAP1 DBN1 DBT DCAF4 DCBLD1 DCBLD2 DCN DCP1A DCUN1D3 DDA1 DDAH1 DDI2 DDIT4 DDIT4L DDX5 DDX60 DDX60L DEAF1 DEDD DEGS2 DEK DENND2D DENND4B DENND5A DEPDC7 DERL1 DGAT2 DGKQ DHFR DHODH DHRS1 DHRS3 DHX58 DHX9 DIAPH3 DIPK2A DIS3 DKK1 DKK3 DLC1 DLX3 DMTF1 DNAH5 DNAJA1 DNAJB1 DNAJB2 DNAJB4 DNAJB9 DNAJC11 DNAJC18 DNAJC25-GNG10 DNAJC3 DNAJC8 DNAJC9 DNTTIP2 DOLK DPH5 DPM2 DPP9 DQX1 DRAM1 DRAP1 DRC11 DSC1 DSC2 DSEL DSG3 DST DTNB DTX3L DUOX1 DUSP1 DUSP10 DUSP11 DUSP14 DUSP16 DUSP18 DUSP2 DUSP4 DUSP8 DYNC1LI1 DYRK1A DYRK2 DYRK3 E2F2 E2F7 EBNA1BP2 EDN1 EEF2 EEF2KMT EFEMP1 EFNA3 EFNB2 EFS EGR1 EHMT1 EID2 EIF2AK3 EIF4A2 EIF5 ELAVL2 ELF4 ELL ELL2 ELMOD2 ELMOD3 ELOVL4 ELOVL5 ELOVL7 ELP2 EML6 EOGT EPB41L2 EPCAM EPHA1 EPHA2 EPHB3 EPN3 EPPK1 EPS8 EPS8L2 EPSTI1 ERBB2 ERBB3 ERBIN EREG ERI1 ERN1 ERO1B ERRFI1 ESRP2 ESRRA ETS1 ETS2 ETV5 ETV6 EVA1C EVPL EWSR1 EXOC3 EXOSC10 EXOSC9 EXT1 F2R F3 FABP5 FAF2 FAHD1 FAM107B FAM110A FAM111B FAM135A FAM13B FAM168B FAM220A FAM53B FAM53C FANCE FANCF FAR1 FARP1 FAS FASN FASTKD4 FASTKD5 FAT2 FBRSL1 FBXL17 FBXL3 FBXL4 FBXL5 FBXO22 FBXO30 FBXO31 FBXO6 FCHO2 FCSK FDXACB1 FDXR FEM1C FERMT2 FEZ1 FGF1 FGF5 FGFBP1 FGFR1OP2 FGFR3 FGFRL1 FHL2 FILIP1L FJX1 FKBP14 FLAD1 FLII FLNA FLRT2 FLRT3 FMN1 FN1 FNBP1L FNDC3B FNIP1 FNTB FOS FOSB FOXC1 FOXD1 FOXN1 FOXN2 FOXP1 FPGT FRMD8 FRS2 FST FSTL3 FUBP1 FUT1 FUT4 FXYD3 FZD3 FZD8 FZR1 G0S2 G2E3 G3BP2 GAB1 GADD45A GADD45B GALNT14 GALNT5 GATAD1 GATAD2A GATD1 GATD3 GBP1 GBP6 GCNT1 GCNT4 GDPD5 GDPGP1 GEMIN5 GEN1 GFOD1 GGA1 GGNBP2 GJB2 GJB3 GJB6 GJC1 GJC2 GLCE GLIPR1 GLO1 GNA13 GNAO1 GNB1 GOLGA7 GOLM1 GPATCH11 GPATCH3 GPNMB GPR15LG GPR176 GPR3 GPR68 GPRIN2 GRAMD2A GRAMD2B GRB7 GRHL1 GRHL3 GRIP1 GRPEL2 GSDMC GSE1 GSK3B GSN GTPBP8 GUCD1 H1-3 H1-4 H1-5 H2AC14 H2AC16 H2AC17 H2AC20 H2AC8 H2AJ H2BC12 H2BC12L H2BC18 H2BC4 H2BC5 H2BC7 H3C4 H3C6 H4C5 H4C9 HACD3 HAL HAPSTR1 HAS2 HAS3 HASPIN HAT1 HAUS2 HAUS3 HBS1L HDAC4 HDAC5 HDHD2 HDLBP HDX HEATR3 HEATR6 HECW2 HEG1 HELZ HELZ2 HERC3 HERC6 HERPUD1 HERPUD2 HES1 HGH1 HIPK1 HIPK2 HJURP HK2 HMGB1 HMGB3 HMGCL HMGCR HMGCS1 HMOX2 HNRNPAB HNRNPDL HNRNPM HNRNPR HOOK1 HPS4 HPS5 HS3ST1 HS3ST2 HS6ST2 HSP90AA1 HSP90B1 HSPA13 HSPA1A HSPB1 HSPE1 HSPG2 HTR1B HYCC1 ID3 IER2 IER3 IFFO2 IFI27 IFI27L2 IFI35 IFI44 IFI44L IFI6 IFIH1 IFIT1 IFIT2 IFIT3 IFIT5 IFITM1 IFNK IFT25 IFT54 IFT70B IGFBP6 IGFBP7 IGSF9 IKBIP IL18 IL1A IL1RAP IL1RN IL20 IL20RB IL22RA1 IL24 IL33 IL36G IL36R IL36RN IMPA1 IMPA2 INAFM2 INAVA ING1 ING2 INHBA INO80E INPP5A INPP5D INSYN2B INTS15 IP6K1 IPO9 IQANK1 IQGAP1 IRF2BPL IRF5 IRF7 IRGQ IRS1 IRS2 IRX2 ISCA1 ISG15 ISL1 ITGA1 ITGA2 ITGA5 ITGA6 ITGB1 ITGB6 ITPKB ITPKC ITPR1 ITPR2 JADE3 JAG1 JARID2 JKAMP JMJD4 JMJD6 JMJD7-PLA2G4B JOSD1 JPT2 JRK JRKL JUNB JUND JUP KATNAL1 KBTBD7 KBTBD8 KCNJ15 KCNN4 KCTD10 KCTD11 KCTD5 KCTD9 KDM4B KDM5B KDM6B KHNYN KIAA1143 KICS2 KIF20A KIF3A KIF3C KLC2 KLF16 KLF4 KLF6 KLF7 KLHDC8B KLHL15 KLHL21 KLHL22 KLHL5 KLK10 KLRG2 KNL1 KNSTRN KPNA3 KPNA4 KRCC1 KRR1 KRT13 KRT15 KRT16 KRT34 KRT6A KRT6C KRT75 KRT78 KRTDAP L1TD1 LAD1 LAMA3 LAMB1 LAMB3 LAMC1 LAMC2 LARP1B LARP6 LATS1 LATS2 LCMT2 LDB1 LEMD3 LGALS1 LGALS7 LGALS7B LGALSL LIF LIFR LIMA1 LIMD1 LIMS1 LIN54 LIPH LLPH LMAN1 LMF1 LMO4 LNX2 LOC102724334 LOC102724428 LOC122455342 LOC122513141 LOC128125822 LPAR1 LPAR3 LPGAT1 LPXN LRATD1 LRATD2 LRCH1 LRIF1 LRP1 LRP11 LRP12 LRRC4 LRRC8A LRRC8B LRRC8C LRRFIP2 LRRK1 LRWD1 LTB4R LTB4R2 LTBP2 LUC7L2 LURAP1L LUZP1 LY6D LY6E LYPD3 LYPD5 LYPLA1 LZTS2 MACC1 MACIR MACO1 MAEA MAF MAGEF1 MAL2 MALL MAN2A1 MAN2A2 MAP1B MAP1S MAP3K1 MAP3K14 MAP3K2 MAP3K3 MAP3K8 MAPK1IP1L MAPK8 MAPK8IP2 MAPKAP1 MAPKBP1 MARCHF4 MARCHF7 MARCKS MATCAP2 MATR3 MB21D2 MBNL2 MCM3AP MCM4 MDFI MDM2 MDN1 MECOM MED10 MEPCE METRNL METTL23 METTL3 MEX3C MEX3D MFNG MFSD2A MFSD6 MGA MGLL MICA MICAL2 MICAL3 MICB MIDN MIEF2 MINDY1 MINK1 MKNK2 MLXIP MLYCD MMACHC MMD MMP1 MMP10 MMP14 MOB3A MOB3B MOK MORF4L1 MOSPD1 MOV10 MPHOSPH8 MPI MPZL2 MR1 MREG MRM1 MRPS16 MRTFA MSANTD3 MSH6 MSL1 MSMO1 MSN MSTO1 MT1E MT1G MT1X MT2A MTDH MTHFD2 MTHFR MTHFSD MTMR3 MTMR9 MVD MVK MX1 MX2 MXD1 MYADM MYBL2 MYC MYCL MYH10 MYH9 MYLIP MYO10 MYO1E NAB2 NABP1 NADK NADSYN1 NANP NAP1L1 NASP NAT9 NATD1 NAXD NBEAL2 NBPF1 NBPF19 NBPF8 NCBP3 NCEH1 NCK2 NCKAP5L NCOR1 NDFIP2 NECAB3 NECTIN1 NECTIN4 NEDD4 NEDD4L NEDD9 NEK1 NET1 NETO2 NEURL4 NEXN NF2 NFAT5 NFE2L1 NFKB2 NGF NHSL1 NIBAN2 NIFK NIP7 NIPAL4 NLRX1 NMD3 NMI NMNAT1 NOAZFP NOC3L NOD2 NOL3 NOL6 NOMO1 NONO NOP9 NOTCH1 NOTCH2NLA NPAS2 NPLOC4 NR1D2 NR2C2 NRBF2 NRCAM NRG1 NRIP1 NRP1 NSA2 NSD1 NSD3 NSG1 NSRP1 NT5C3B NT5DC3 NT5E NUAK1 NUDT18 NUDT22 NUFIP2 NUP153 NUP50 NUTF2 NXF1 OAS1 OAS2 OAS3 OASL OBSCN OCLN OGFR OLFML2A OPHN1 OSBPL6 OTUD1 OVOL1 OXLD1 PACSIN2 PAF1 PAFAH1B2 PALLD PAQR4 PAQR7 PARP1 PARP12 PARP14 PARP9 PAWR PBX3 PCDH1 PCDH7 PCM1 PCNX4 PCYOX1 PDCD10 PDCD11 PDE7A PDE8A PDGFA PDGFB PDGFC PDIA3 PDLIM2 PDLIM4 PDLIM5 PDLIM7 PDP1 PDPN PDS5B PDZD8 PEA15 PEG10 PER1 PER2 PERP PEX1 PEX11A PEX16 PEX5 PFDN1 PFKFB3 PFKFB4 PFN1 PGAP4 PGBD1 PGM2L1 PHACTR3 PHAX PHLDA1 PHLDB1 PHLDB3 PHYHIP PIBF1 PIF1 PIK3C2B PIK3C3 PIK3CD PIK3IP1 PIK3R1 PIM1 PIMREG PIP4K2A PIP4P1 PIP5K1A PISD PITPNM3 PITX2 PJA2 PKIB PKIG PKP1 PLA2G3 PLA2G4B PLA2G4F PLAGL1 PLAGL2 PLAU PLAUR PLCD1 PLD6 PLEC PLEK2 PLEKHA4 PLEKHA7 PLEKHF1 PLEKHG5 PLEKHH1 PLEKHH3 PLEKHN1 PLEKHO1 PLK2 PLOD2 PLOD3 PLPP6 PLSCR1 PLXNB1 PLXNB2 PM20D2 PMAIP1 PMEPA1 PML PMM2 PMS2 PMVK PNMA1 PNP PNPLA3 PNPT1 POLE2 POLG POLG2 POLL POLR1A POLR1B POLR1H POLR2J3 POLR3F POM121 POU3F1 PPARD PPFIA3 PPIF PPL PPM1A PPM1K PPP1R12A PPP1R15A PPP1R15B PPP1R2 PPP1R3B PPP2R2D PPP3CA PPP3CC PPP4R1 PPTC7 PRC1 PRCC PRDM10 PRDM15 PRDM8 PRICKLE1 PRICKLE3 PRKAR2A PRMT1 PRMT7 PRMT9 PRNP PROSER2 PRPS1 PRRG2 PRSS23 PRSS8 PRXL2A PSG4 PSIP1 PSMB8 PSMC1 PSMD12 PSMD2 PSME1 PSME2 PSPC1 PSRC1 PSTPIP1 PTAR1 PTBP1 PTCH1 PTGER4 PTGFRN PTGS2 PTHLH PTK6 PTPN1 PTPN13 PTPN21 PTPRE PTPRK PURB PVR PWWP2A PXDC1 PXMP4 PXN PYCR3 PYGL PYGO2 QKI QSOX2 RAB11FIP1 RAB11FIP5 RAB12 RAB21 RAB22A RAB25 RAB27B RAB30 RAB32 RAB35 RAB38 RAB3B RAB3D RAB3GAP1 RAB4A RAB5B RAB7A RAB7B RAB8B RABGEF1 RAD52 RAET1G RAI14 RALGAPA2 RALGDS RALGPS2 RANBP1 RAP1B RAPGEF2 RAPGEF3 RAPGEFL1 RARG RASA2 RASA3 RASGEF1B RASSF1 RASSF10 RASSF8 RBBP8NL RBL1 RBM12 RBM12B RBM15 RBM25 RBM34 RBM39 RBM47 RBMS1 RBMXL1 RC3H1 RCAN3 RCBTB1 RCC2 RCL1 RCOR1 RCOR2 RDX RECQL5 REL RELCH REPIN1 REXO2 RFC2 RFK RFLNB RFTN1 RFWD3 RGMA RGMB RGS2 RHBDD1 RHOB RHOBTB2 RHOT1 RHOV RIC8A RIGI RIN1 RIOK2 RIPK1 RIPK2 RMND5B RMP64 RNASEL RND3 RNF103 RNF115 RNF123 RNF126 RNF139 RNF141 RNF144A RNF144B RNF152 RNF169 RNF19A RNF19B RNF2 RNF213 RNF217 RNF24 RNF25 RNF43 RNF6 RNPEPL1 ROBO3 ROCK1 ROCK2 RORA RP2 RP9 RPA2 RPAP3 RPE RPL11 RPL17 RPL23 RPL36AL RPLP2 RPP25L RPRD1B RPS12 RPS29 RRAS2 RRM1 RRP15 RRP9 RSAD2 RTTN RUMY3 RUNX1 RWDD2B RXRA RXRB RYBP RYK S1PR1 S1PR3 SACK1A SACK1C SACK1F SACS SAFB2 SALL2 SAMD4A SAMD8 SAMD9 SAMD9L SANBR SAPCD2 SART1 SAT1 SATB1 SBNO2 SC5D SCAF4 SCAF8 SCD SCD5 SCEL SCG5 SCPEP1 SCRIB SDCBP2 SDR42E1 SEC14L1 SEC62 SECISBP2L SEM1 SEMA3F SEMA4A SEMA4B SEMA4C SENP2 SENP8 SEPSECS SEPTIN11 SERINC1 SERPINB13 SERPINB2 SERPINE1 SERPINH1 SERTAD3 SERTAD4 SESN1 SETD2 SETDB1 SF3A3 SFPQ SFRP1 SFXN1 SGK1 SGMS1 SGMS2 SGPP1 SGPP2 SGSH SGTA SGTB SH2B1 SH2B3 SH3BP1 SH3BP4 SH3GLB2 SH3RF1 SH3TC1 SHB SHFL SIAH2 SIK1 SIRPA SIRT1 SKA2 SLAIN2 SLC16A2 SLC19A3 SLC20A1 SLC22A23 SLC25A22 SLC25A38 SLC25A51 SLC28A3 SLC2A1 SLC2A3 SLC35F2 SLC39A14 SLC3A2 SLC48A1 SLC4A2 SLC5A1 SLC68A1 SLC6A11 SLC6A6 SLC7A2 SLC7A6 SLC8B1 SLFN12 SLFN5 SLIT3 SLK SLX1A SLX1B SMAD7 SMARCA2 SMARCD2 SMC1A SMC6 SMG1 SMIM12 SMIM14 SMIM3 SMS SMTN SMUG1 SMURF1 SMURF2 SMYD4 SNAI2 SNAP23 SNAP29 SNCA SNIP1 SNX18 SNX9 SOAT1 SOCS1 SOCS3 SOWAHB SOWAHC SOX4 SOX9 SP100 SP110 SP6 SPAG1 SPARC SPATA2L SPATS2 SPG11 SPHK1 SPIN3 SPINK5 SPIRE1 SPOCD1 SPON2 SPOPL SPRED2 SPRR1B SPRR2A SPRR2B SPRR2D SPRR2E SPRTN SPSB1 SPTBN2 SPTLC3 SPTY2D1 SRC SREBF1 SREK1IP1 SRF SRGAP1 SRGAP2B SRP14 SRP72 SRSF11 SRSF5 SRSF6 SSH2 SSR3 ST3GAL2 ST3GAL5 ST6GALNAC2 ST6GALNAC4 STAG2 STAM STARD13 STARD3NL STARD4 STARD5 STAT1 STAT2 STIMATE STK10 STK17A STK17B STK38L STMN1 STON2 STUM STX17 STX1A STX2 STX3 SULT2B1 SUMO1 SUPT16H SUZ12 SVIL SWAP70 SYAP1 SYBU SYDE1 SYK SYNE3 SYNGAP1 SYNJ2BP-COX16 SYPL1 SYTL1 SYTL2 SZRD1 SZT2 TAB2 TACC1 TAF1C TAF3 TAF5L TAF7 TAGLN TAP2 TAPBPL TASP1 TBC1D1 TBC1D25 TBC1D8 TBC1D9 TBCD TBL1XR1 TBL3 TBX3 TCEANC2 TCF19 TCP11L1 TDG TDRP TECPR1 TENM3 TENT4B TENT5A TES TEX2 TFEB TGFA TGFB1I1 TGFBR1 TGFBR2 TGM1 TGM2 TH THAP12 THBS1 THEM4 THEM6 THRAP3 THRB THUMPD1 TICRR TIGD6 TIMM17A TIMM22 TIMP3 TINAGL1 TINCR TINF2 TIPARP TIPE1 TIPRL TLL1 TLNRD1 TLR5 TM7SF2 TMBIM4 TMCC1 TMCC3 TMCO6 TMED5 TMEM101 TMEM120B TMEM125 TMEM154 TMEM184A TMEM186 TMEM187 TMEM200A TMEM204 TMEM209 TMEM223 TMEM263 TMEM40 TMEM63C TMEM79 TMEM86A TMEM97 TMPO TMX4 TNC TNFAIP1 TNFAIP2 TNFAIP3 TNFAIP8 TNFRSF10A TNFRSF10B TNFRSF21 TNFRSF25 TNK2 TNPO1 TNS4 TNXB TOLLIP TOM1L2 TOMM7 TOPORS TOR1A TOR1AIP1 TP53 TP53RK TP63 TPM1 TPM3 TPM4 TPP1 TPST1 TPST2 TRA2A TRA2B TRABD TRAF3 TRAF4 TRAF6 TRAM1 TRAM2 TRERF1 TRIB2 TRIM21 TRIM22 TRIM35 TRIM38 TRIM47 TRIM5 TRIM56 TRIM59 TRIM69 TRIM8 TRIO TRIP13 TRMT2A TRMT5 TRPT1 TSC22D1 TSC22D2 TSHZ3 TSLIG1 TST TTC14 TTC23 TTC39B TTC9C TTL TTLL12 TTPAL TUBA1B TUBA4A TUFT1 TUSC1 TUT1 TUT7 TXLNG TXNIP TXNRD1 TYMP TYSND1 TYW3 U2SURP UAP1 UBA3 UBA7 UBAP1 UBASH3B UBC UBE2D3 UBE2L3 UBE2L6 UBE2Q2 UBE2S UBE3A UBL3 UBL4A UBTD2 UBXN2A UCK2 UGCG UHRF1 UPF1 UPF3A URB1 URGCP USF1 USP1 USP12 USP15 USP18 USP20 USP40 USP42 USP43 USP53 UTP25 UTY VANGL2 VAPB VASN VAV2 VCAN VCL VEGFC VEZT VILL VIM VIPAS39 VOPP1 VPS11 VPS37B VPS39 VRK2 VSIG10L VWA5A WAC WDR20 WDR3 WDR43 WDR45B WDR5B WDR76 WDR89 WHAMM WNT10A WNT4 WNT5A WTAP WWTR1 XAF1 XBP1 XKRX XYLT1 XYLT2 YEATS2 YIPF4 YOD1 YPEL5 YRDC YTHDF3 YWHAH ZBED2 ZBED8 ZBTB1 ZBTB10 ZBTB14 ZBTB2 ZBTB21 ZBTB38 ZBTB42 ZBTB7B ZC3H11A ZC3H14 ZC3H7A ZC3HAV1 ZDHHC13 ZDHHC18 ZDHHC2 ZFHX3 ZFP14 ZFP3 ZFP36L1 ZFP36L2 ZFP62 ZFP91 ZFTA ZFTRAF1 ZFYVE9 ZHX1-C8orf76 ZKSCAN1 ZKSCAN3 ZMAT3 ZMYM1 ZMYND8 ZNF112 ZNF12 ZNF121 ZNF132 ZNF134 ZNF135 ZNF136 ZNF14 ZNF148 ZNF160 ZNF175 ZNF181 ZNF185 ZNF197 ZNF202 ZNF214 ZNF217 ZNF224 ZNF226 ZNF234 ZNF239 ZNF253 ZNF256 ZNF273 ZNF281 ZNF282 ZNF302 ZNF311 ZNF322 ZNF333 ZNF334 ZNF337 ZNF343 ZNF397 ZNF417 ZNF419 ZNF420 ZNF425 ZNF44 ZNF440 ZNF441 ZNF442 ZNF449 ZNF451 ZNF480 ZNF485 ZNF501 ZNF512B ZNF518A ZNF525 ZNF558 ZNF560 ZNF562 ZNF565 ZNF587B ZNF600 ZNF605 ZNF606 ZNF607 ZNF610 ZNF616 ZNF619 ZNF623 ZNF626 ZNF627 ZNF628 ZNF639 ZNF646 ZNF649 ZNF658 ZNF665 ZNF668 ZNF669 ZNF681 ZNF691 ZNF699 ZNF7 ZNF700 ZNF703 ZNF71 ZNF717 ZNF718 ZNF736 ZNF750 ZNF75A ZNF772 ZNF776 ZNF787 ZNF79 ZNF808 ZNF816 ZNF829 ZNF836 ZNF839 ZNF841 ZNF844 ZNF845 ZNF865 ZNF875 ZNF888 ZNFX1 ZNHIT2 ZRANB1 ZSCAN20 ZSWIM6 ZWINT ZYX
